Source: Rummagene, which extracts columns of genes from supplementary tables. Genes are given as human symbols even where the study used another organism, and not in the table's order.

Genes (37): AKT2, ARAF, ATF1, AXIN2, BAX, BRAF, BUB1B, CD274, CDK4, CDKN2B, CHEK2, CUL3, CYP2A7, CYSLTR2, DNMT3A, EML4, EPHA5, ERCC3, ETV6, FANCC, FANCM, FGFR4, FOXL2, GATA4, GRIN2A, HDAC2, HRAS, IFNGR1, INPP4B, KDM5A, KMT2A, LRP1B, MAP3K4, MED12, MLH3, MTAP, MYCN
Column: 41698_2026_1549_MOESM1_ESM.pdf-12-ABCB1

Genes (36): AKT3, ARID1A, ATIC, AXL, BCL2, BRCA1, CASP8, CD74, CDK6, CDKN2C, CREBBP, CUX1, DAXX, DOT1L, EMSY, ERBB2, ERCC4, EWSR1, FANCD2, FAT1, FH, FOXO1, GATA6, GRM3, HDAC9, IDH1, IFNGR2, IRF2, KDR, KMT2B, LYN, MAX, MEF2B, MLLT1, MTHFR, MYD88
Column: 41698_2026_1549_MOESM1_ESM.pdf-12-ABCC2

Genes (37): ALDH2, ARID1B, ATM, B2M, BCL2L11, BRCA2, CBL, CDA, CDK8, CEBPA, CRKL, CXCR4, CYP2C19, DDR2, DPYD, EP300, ERBB3, ERCC5, EXT1, FANCE, FBXW7, FLCN, FOXP1, GNA11, GRM8, HGF, IDH2, IGF1R, JAK1, KEAP1, KMT2C, LZTR1, MC1R, MEN1, MLLT3, MTOR, MYH9
Column: 41698_2026_1549_MOESM1_ESM.pdf-12-ADGRB3

Genes (36): ALK, ARID2, ATR, BAD, BCR, BRD4, CBLB, CDC73, CDKN1A, CEP57, CSF1R, CYLD, DENND1A, DTL, EPAS1, ERBB4, ESR1, EXT2, FANCF, FGF19, FLT1, FRG1, GNAQ, GSTM1, HLA-A, IFNA6, IGF2, JAK2, KIF1B, KMT2D, MAP2K1, MCL1, MET, MPL, MUTYH, NAT1
Column: 41698_2026_1549_MOESM1_ESM.pdf-12-ADH1B

Genes (37): AMER1, ARID5B, ATRX, BAK1, BIRC3, BRIP1, CCN6, CDH1, CDKN1B, CHD4, CTCF, CYP19A1, CYP2D6, DHFR, DUSP2, EPCAM, ERBIN, ETV1, EZH2, FANCG, FGFR1, FLT3, GATA1, GNAS, GSTM4, HNF1A, IFNB1, IKBKE, JAK3, KIT, KRAS, MAP2K2, MDM2, MGMT, MRE11, MYBL1, NBN
Column: 41698_2026_1549_MOESM1_ESM.pdf-12-AFDN

Genes (36): APC, ASCL4, AURKA, BAP1, BLM, BTG2, CCND1, CDK10, CDKN1C, CHD8, CTLA4, CYP2A13, DICER1, EGFR, EPHA2, ERCC1, ETV4, EZR, FANCI, FGFR2, FLT4, GATA2, GREB1, GSTP1, HNF1B, IFNE, IKZF1, JARID2, KITLG, LHCGR, MAP2K4, MDM4, MITF, MSH2, MYC, NCOR1
Column: 41698_2026_1549_MOESM1_ESM.pdf-12-AIP

Genes (37): AR, ASXL1, AURKB, BARD1, BMPR1A, BTK, CCNE1, CDK12, CDKN2A, CHEK1, CTNNB1, CYP2A6, CYP3A5, DLL3, EIF1AX, EPHA3, ERCC2, ETV5, FANCA, FANCL, FGFR3, FOXA1, GATA3, GREM1, GSTT1, HOXB13, IFNG, IL7R, JUN, KLLN, LMO1, MAP3K1, MECOM, MLH1, MSH6, MYCL, NF1
Column: 41698_2026_1549_MOESM1_ESM.pdf-12-AKT1

Genes (23): NPM1, NTRK2, PARP2, PDGFRB, PIK3R1, PMS2, PPM1D, PRKAR1A, PTEN, RAD50, RARA, RHBDF2, RUNX1, SDHD, SLC34A2, SMARCB1, SPRY4, STMN1, TNFAIP3, TP53, TUBB3, WAS, YAP1
Column: 41698_2026_1549_MOESM1_ESM.pdf-13-NF2

Genes (24): NQO1, NTRK3, PAX5, PDK1, PIK3R2, POLD1, PPP2R1A, PRKCI, PTK2, RAD51, RARG, RHOA, RUNX1T1, SEPTIN9, SLC3A2, SMO, SRC, SUFU, TERT, TNFRSF11A, TP63, TYMS, WRN, ZNF217
Column: 41698_2026_1549_MOESM1_ESM.pdf-13-NFE2L2

Genes (24): NRAS, NUTM1, PBRM1, PGR, PKHD1, POLD3, PPP2R2A, PRKDC, PTPN11, RAD51B, RASGEF1A, RICTOR, SBDS, SETBP1, SMAD2, SOCS1, SRSF2, TACC3, TET2, TNFRSF14, TPMT, U2AF1, WT1, ZNF703
Column: 41698_2026_1549_MOESM1_ESM.pdf-13-NFKBIA

Genes (23): NRG1, PAK3, PDCD1, PHOX2B, PLAG1, POLE, PRDM1, PRKN, PTPN13, RAD51C, RB1, RNF43, SDC4, SETD2, SMAD3, SOS1, SRY, TAP1, TGFBR2, TNFRSF19, TSC1, UGT1A1, XPA
Column: 41698_2026_1549_MOESM1_ESM.pdf-13-NKX2-1

Genes (23): NSD1, PALB2, PDCD1LG2, PIK3C3, PLCB4, POLH, PREX2, PRSS1, QKI, RAD51D, RECQL4, ROS1, SDHA, SF3B1, SMAD4, SOX2, STAG2, TAP2, THADA, TNFSF11, TSC2, VAMP2, XPC
Column: 41698_2026_1549_MOESM1_ESM.pdf-13-NOTCH1

Genes (23): NTHL1, PALLD, PDE11A, PIK3CA, PLK1, POT1, PRF1, PRSS3, RAC1, RAD54L, RELN, RPTOR, SDHB, SGK1, SMAD7, SPOP, STAT3, TEK, TMEM127, TOP1, TSHR, VEGFA, XRCC1
Column: 41698_2026_1549_MOESM1_ESM.pdf-13-NOTCH2

Genes (23): NTRK1, PARP1, PDGFRA, PIK3CD, PMS1, PPARD, PRKACA, PTCH1, RAC3, RAF1, RET, RRM1, SDHC, SKP2, SMARCA4, SPRED1, STK11, TEKT4, TMPRSS2, TOP2A, TTF1, VHL, XRCC2
Column: 41698_2026_1549_MOESM1_ESM.pdf-13-NOTCH3

Genes (8): BRCA1, CDK4, ETV6, KIT, NRG1, PRKACA, RUNX1, YAP1
Column: 41698_2026_1549_MOESM1_ESM.pdf-14-AKT2

Genes (7): BRCA2, CDKN2A, EWSR1, KMT2A, NTRK1, RAD50, RUNX1T1
Column: 41698_2026_1549_MOESM1_ESM.pdf-14-ALK

Genes (7): BRD4, EGFR, EZR, MET, NTRK2, RAF1, SDC4
Column: 41698_2026_1549_MOESM1_ESM.pdf-14-AXL

Genes (7): CCND1, EGFR, FGFR1, MYC, NTRK3, RARA, SLC34A2
Column: 41698_2026_1549_MOESM1_ESM.pdf-14-BCL2

Genes (7): CD274, ERBB3, FGFR2, NOTCH1, NUTM1, RELN, TACC3
Column: 41698_2026_1549_MOESM1_ESM.pdf-14-BCR

Genes (7): CD74, ETV1, FGFR3, NOTCH2, PDGFRA, RET, TMPRSS2
Column: 41698_2026_1549_MOESM1_ESM.pdf-14-BIRC3

Genes (7): CDK12, ETV4, JAK2, NPM1, PDGFRB, ROS1, TP53
Column: 41698_2026_1549_MOESM1_ESM.pdf-14-BRAF

Genes (9): IGF2, MCL1, MSH6, NOTCH2, PMS2, RICTOR, SMARCB1, TERT, TUBB3
Column: 41698_2026_1549_MOESM1_ESM.pdf-16-FLT1

Genes (9): IL7R, MDM2, MTOR, NRAS, POLD1, RRM1, SMO, TOP1, VEGFA
Column: 41698_2026_1549_MOESM1_ESM.pdf-16-FLT3

Genes (9): JAK1, MDM4, MUTYH, NTRK1, POLE, SDHA, SOX2, TOP2A, VHL
Column: 41698_2026_1549_MOESM1_ESM.pdf-16-FLT4

Genes (9): KIT, MET, MYC, PDCD1LG2, PTEN, SDHB, SRC, TP53, ZNF217
Column: 41698_2026_1549_MOESM1_ESM.pdf-16-GNAS

Genes (9): KRAS, MGMT, MYCN, PDGFRA, PTK2, SDHC, STK11, TSC1, ZNF703
Column: 41698_2026_1549_MOESM1_ESM.pdf-16-HGF

Genes (8): MAP2K1, MLH1, NF1, PDGFRB, RB1, SDHD, STMN1, TSC2
Column: 41698_2026_1549_MOESM1_ESM.pdf-16-HRAS

Genes (7): MAP2K2, MSH2, NKX2-1, PIK3CA, RET, SMAD4, TTF1
Column: 41698_2026_1549_MOESM1_ESM.pdf-16-IGF1R

Paper: PMC13710981
